Paper: PMC10191288
Gene lists read by software from the paper's tables and supplementary files (Rummagene). Names were converted to human gene symbols, whatever the organism studied; row order is not kept.

Column: pone.0283553.s007.xlsx-SuppTable5-Unnamed_6
Caption: (**S5 Table**)  Information of 52 reported susceptibility variants from three Eurocentric GWAS of diverticular diseases: Sid et al.(2017), Maguire et al. (2018), and Sch et al. (2019).(XLSX)  Click here for additional data file
Genes (43): ABO BDNF BMPR1B C1QTNF7 CACNB2 CALCA COL6A1 CRISPLD2 CTAGE1 CWC27 DISP2 EDEM1 EFEMP1 ELN FADD GPR158 HAS2 HLA-DQA1 HLX LTBP1 LYPLAL1 NALF1 NT5C1B PCSK5 PIAS1 PLEKHA1 PPP1R14A PPP1R16B RBKS S100A10 SCAPER SLC25A28 SLC35F3 SNX24 STARD13 TIMP2 TNRC6B TRPS1 UBL4B UBTF UNC50 WDR70 ZBTB4

Column: pone.0283553.s006.xlsx-SuppTable4-Unnamed_10
Caption: (**S4 Table**)  GWAS results of ICD-based identified patients with diverticulitis in eMERGE cohort.(XLSX)  Click here for additional data file
Genes (5): ADAD2 DHX34 GDNF NALF1 TBC1D12

Column: pone.0283553.s008.xlsx-SuppTable6-Unnamed_5
Caption: (**S6 Table**)  OR comparison between our European-specific GWASs and the previous GWAS results from Maguire et al.(XLSX)  Click here for additional data file
Genes (31): ABO BDNF BMPR1B CACNB2 CALCA COL6A1 CRISPLD2 CWC27 DISP2 EDEM1 EFEMP1 ELN FADD GPR158 HAS2 HLX LYPLAL1 NALF1 NT5C1B PCSK5 PPP1R14A RBKS S100A10 SLC25A28 SLC35F3 TRPS1 UBL4B UBTF UNC50 WDR70 ZBTB4
